Paper: PMC5379687
Gene lists read by software from the paper's tables and supplementary files (Rummagene). Names were converted to human gene symbols, whatever the organism studied; row order is not kept.

Column: srep45922-s3.xls-all_express_diff-Gene_symbol
Caption: Supplementary File 2
Genes (409): AATF, ABCB6, ABCC3, ABCD3, ABHD11, ACADM, ACADVL, ACAT1, ACIN1, ACO1, ACO2, ACOT4, ACOT9, ACSL1, ACSL3, ACTN4, ADAM10, ADD1, ADD3, AGL, AHNAK, AK2, AKAP12, ALDOC, ANO6, ANXA2, ANXA4, APLP2, APOOL, ARF1, ARMC10, ASNS, ASRGL1, ATL3, ATP11C, ATP2A2, ATP2B4, ATP5F1A, ATP5MG, ATP5PO, BANF1, BCAM, BCAT2, BOP1, BST1, BZW1, C1QBP, CACYBP, CALD1, CALR, CANX, CCAR1, CCAR2, CCS, CCT2, CCT3, CCT4, CCT6A, CCT7, CCT8, CD109, CD44, CDC37, CDC42, CDH6, CDR2L, CENPF, CHD4, CIAPIN1, CKAP4, CKAP5, CLIC4, COL6A2, COPE, COTL1, CPD, CPOX, CPS1, CPT2, CS, CSNK2B, CTNNA1, CTNNB1, CTNND1, CTSB, CYCS, CYP20A1, DAG1, DCPS, DDB1, DDOST, DDT, DDX21, DDX27, DDX3X, DDX5, DLAT, DLD, DLST, DNAJA2, DNAJC17, DNTTIP2, DSG2, ECI2, EEA1, EEF1B2, EEF1G, EEF2, EFTUD2, EIF4A1, EMC1, EMILIN2, ENO1, ENPP6, ERP44, ETFA, ETFDH, EXOG, EXOSC10, EZR, F11R, FADS2, FARSA, FDPS, FDXR, FKBP10, FKBP11, FLOT2, FN1, GANAB, GATM, GFM1, GGH, GLG1, GLS, GLUD1, GNA11, GNAI2, GNAI3, GOT2, GPD2, GPI, GPRC5C, GRB2, GRN, GSTP1, GTF2I, HADHB, HAT1, HDLBP, HK1, HK2, HM13, HNRNPA2B1, HNRNPA3, HNRNPC, HNRNPK, HNRNPM, HNRNPR, HNRNPU, HNRNPUL2, HSD17B12, HSDL2, HSP90AB1, HSP90B1, HSPA5, HSPA9, HSPE1, HSPH1, HUWE1, IDH2, IDH3A, IDH3B, IGF2BP3, IGF2R, IGFBP2, IL1RAP, IMMT, INTS4, IQGAP2, ITGA1, ITGB1, ITGB4, KCNJ5, KIF5B, KRT1, KRT10, KRT18, KRT19, KRT2, KRT8, KTN1, LAMC1, LDHB, LEMD3, LGALS1, LGALS3, LGMN, LMAN1, LMNA, LMNB1, LMNB2, LNPEP, LRP1, LRPAP1, LSM2, LYN, LYPLA1, MAGOHB, MAK16, MANF, MATR3, MBD3, MCM2, MCM4, MCM6, MCU, MDH2, ME2, MED14, METTL15, MICOS13, MLEC, MPHOSPH10, MRPL10, MRPL17, MSN, MTCH2, MTX1, MYBBP1A, MYH10, MYO6, NANS, NAP1L1, NAP1L4, NDUFA13, NDUFAB1, NDUFB8, NDUFC2, NDUFS3, NDUFV3, NHERF1, NMT1, NOL11, NOLC1, NOP2, NOP56, NPM1, NSUN2, NT5DC1, NUCB1, NUCB2, NUP155, NUP160, NUP210, NUP85, NUP88, NUP93, OGDH, OTUB1, P4HA1, PABPC1, PBRM1, PBXIP1, PCK2, PCNA, PDHA1, PDHB, PDHX, PDIA4, PDZK1, PGAM1, PGRMC2, PHB1, PHB2, PHGDH, PIK3AP1, PIP4K2C, PLOD1, PLOD3, PNP, PODXL, POLD1, POLDIP3, POLR2A, POR, PPA1, PRDX3, PRKAR1A, PRKCSH, PRPF4, PRPF8, PRXL2A, PSAP, PSMA6, PSMD1, PSMD11, PSMD4, PSPC1, PTGES2, PTGS1, PTK7, PTRH2, PURA, QTRT1, RAB21, RAB2A, RALY, RAN, RBM3, RBM47, RBP4, RBPMS, RECQL, RETSAT, RMDN1, RPL14, RPL18A, RPL23, RPL6, RPL7A, RPLP0, RPN1, RPS10, RPS13, RPS3, RPS4X, RRP1B, RSL1D1, RTN4IP1, RUVBL2, S100A10, SAMHD1, SDHA, SDHB, SEC14L1, SERPINH1, SF3B2, SFXN1, SGPL1, SHMT2, SIN3A, SLC1A5, SLC25A11, SLC25A12, SLC25A13, SLC25A22, SLC25A3, SLC25A4, SLC25A6, SLC4A4, SLC7A5, SMPD2, SMU1, SNAP23, SNRPA1, SNW1, SNX2, SOD2, SON, SORL1, SORT1, SPARC, SPP1, SPTAN1, SPTBN1, SPTLC3, SRPRA, SSB, SSBP1, STAT1, STMN1, STOML2, SUCLG1, SYNE3, TALDO1, TCEA1, TCP1, TFRC, THBS1, TIMM50, TLN1, TMED10, TMEM43, TOMM40, TOP1, TOR1A, TPI1, TPM1, TPT1, TTC38, UBTF, UCHL5, UGGT1, UGT1A6, UQCRFS1, USP9X, UTRN, VAPB, VCL, VDAC1, VDAC2, WASHC5, WDR18, WDR5, XRCC5, XRCC6, YARS2, YWHAG
